Paper: PMC10693311
Gene lists read by software from the paper's tables and supplementary files (Rummagene). Names were converted to human gene symbols, whatever the organism studied; row order is not kept.

Column: CAC2-43-1289-s001.docx-6-Gene_symbol
Caption: by bidirectional sequencing. The LINC00665‐specific nested PCR primer sequences are listed in Supplementary Table **S1**  Supplementary information  Click here for additional data file
Genes (9): RAB11A RAB11B RAB27A RAB27B RAB35 RAB5A RAB5B RAB7A RAB7B
